Gene lists read by software from the paper's tables and supplementary files (Rummagene). Names were converted to human gene symbols, whatever the organism studied; row order is not kept.

Genes (35): BIRC2, BRAF, CAMK2D, CASP3, CBLB, CCL5, CHUK, DGKB, DGKH, DNAJA1, FOS, GJA1, IL1B, IL22RA1, IL4R, IRAK2, JAK1, LIFR, MAP2K1, MAP3K14, MAP3K5, NFKBIA, PIP4K2A, PLCB2, PPP3CA, PRKCB, PRKCD, SOCS4, TICAM1, TNFRSF1A, TRADD, TRAF2, TRAF3, UBE2D1, XIAP
Column: pone.0217438.s007.xls-G-GeneActNet
Caption: unique mapped rate, respectively. The expression levels of the genes in each sample (see **S3A and S3B Table**)  The RNA-seq data and data analysis.(XLS)  Click here for additional data file

Paper: PMC6550405
